Source: Rummagene, which extracts columns of genes from supplementary tables. Genes are given as human symbols even where the study used another organism, and not in the table's order.

Genes (17): ALDH1A1, ALDH1A2, ALDH1A3, ALDH1B1, ALDH1L1, ALDH1L2, ALDH2, ALDH3A1, ALDH3A2, ALDH3B1, ALDH3B2, ALDH4A1, ALDH5A1, ALDH6A1, ALDH7A1, ALDH8A1, ALDH9A1
Column: v1.xml-Table_1-Name

Paper: PMC3177986
